Paper: PMC11445594
Gene lists read by software from the paper's tables and supplementary files (Rummagene). Names were converted to human gene symbols, whatever the organism studied; row order is not kept.

Column: main.nxml-Table_1-Vector_Capsid
Genes (15): ARSA, ASPA, CLN5, CYP46A1, GAD1, GALC, GBA1, GDNF, GLB1, GRN, IDS, NAGLU, NGF, SGSH, TPP1

Column: mmc1.docx-0-Gene_Product
Genes (16): ABCD1, ARSA, ASPA, CLN5, CYP46A1, GAD1, GALC, GBA1, GDNF, GLB1, GRN, IDS, IDUA, NAGLU, SGSH, TPP1

Column: mmc1.docx-0-Gene_Product_1
Genes (18): ABCD1, ARSA, ASPA, BDNF, CLN5, CYP46A1, GAD1, GALC, GBA1, GDNF, GLB1, GRN, IDS, IDUA, NAGLU, NGF, SGSH, TPP1
